Paper: PMC9232646
Gene lists read by software from the paper's tables and supplementary files (Rummagene). Names were converted to human gene symbols, whatever the organism studied; row order is not kept.

Column: 41467_2022_31305_MOESM7_ESM.xlsx-Fig3b_-_Palatinose_kinetics-Rep1_well
Genes (7): C12orf57, C2, C3, C5, C6, ENPP3, MAB21L3

Column: 41467_2022_31305_MOESM7_ESM.xlsx-Fig3b_-_Palatinose_kinetics-Rep3_well
Genes (8): ACKR2, ATP5PF, C6orf47, CLIC1, F3, F9, GPANK1, MSH5

Column: 41467_2022_31305_MOESM7_ESM.xlsx-Fig3d_-_Melibiose_kinetics-Rep_3_microplate_well
Genes (6): ATP5PF, C6orf47, F2, F3, F5, F9

Column: 41467_2022_31305_MOESM7_ESM.xlsx-Fig3e_-_Melibiose_regions-Rep3_well
Genes (7): ARHGEF15, ATP5PF, ELSPBP1, GPANK1, HMX1, RLN2, USE1

Column: 41467_2022_31305_MOESM7_ESM.xlsx-Fig4b_-_Cre_kinetics-Rep1_well
Genes (10): C12orf57, C2, C4A, C6, C9, CD80, NDUFA2, PLEKHM1, SEMA4D, UBA7

Column: 41467_2022_31305_MOESM7_ESM.xlsx-Fig4b_-_Cre_kinetics-Rep3_well
Genes (10): ATP5PF, C6orf47, F10, F11, F2, F7, F8, F9, MSH5, WHR1
